Paper: PMC8898985 (part 10 of 12)
Source: Rummagene, which extracts columns of genes from supplementary tables. Genes are given as human symbols even where the study used another organism, and not in the table's order.

Column: NIHMS1734801-supplement-1734801_Supp_table.xlsx-5C-RN
Caption: at WiCell confirmed normal karyotype of all donor lines. Donor meta-data are included in **Supplementary Table 1A**
Genes (327): ACSL6 ACTL6B ACVR1B ACVR2A ADA2 ADAMTS5 ADARB2 AKAP6 AKR1C1 AKR1C2 ALDH1L2 AMER2 ANK2 ANK3 ANKRD44 AP1S2 APLP1 ARFGEF3 ARRB1 ASIC4 ASXL3 ATCAY ATL1 ATP1A3 ATP6V1H AUTS2 B3GALT2 BAALC BASP1 BCL11A BEND5 BICRAL BIVM-ERCC5 BRINP2 BZW2 C1QL4 C1orf21 C1orf35 CACNB3 CACNG2 CADPS CBLN2 CCDC184 CD2 CD24 CDC42EP3 CDH22 CDK5R1 CDK7 CELF3 CELF4 CELF5 CELSR3 CERS6 CHGA CHML CLVS1 CLVS2 CNR1 CNTN4 COMMD3-BMI1 COMTD1 CPEB3 CRMP1 CTNNA2 CXADR DCLK1 DCX DMRTA2 DNM3 DOCK3 DOK4 DOK6 DPYSL2 DPYSL3 DUSP26 DUSP4 EBF3 EDIL3 ELAVL2 ELAVL3 ELAVL4 ELOVL4 EMX2 ENC1 ENOX1 EPB41 EPB41L1 ESRRG ETFB FAM117B FAXC FBLL1 FBXL16 FGF12 FGF14 FHOD3 FNIP2 FOXA2 FOXP2 GABRB3 GABRG2 GAP43 GDAP1L1 GLRA2 GNG2 GNG3 GOLGA7B GOLGA8B GPC2 GPM6A GPR155 GPRIN1 GREM2 GRIA2 GRIK2 GRIN3A GRIP1 HAUS1 HIVEP3 HOOK1 HUNK INA IQCJ-SCHIP1 ISLR2 JAKMIP1 JPH4 KCNA3 KCNC1 KCND2 KCNH8 KCNQ3 KHDRBS3 KIF21B KIF26A KIF3A KIF3C KIF5C KLC1 KLHL1 KLHL35 KMO L1CAM LETMD1 LHFPL4 LHX1 LMTK3 LONRF2 LONRF3 LPAR2 LPGAT1 LPIN1 LRFN5 LRRC49 LRRTM4 LZTS1 MAP1B MAP2 MAP6 MAP7D2 MAPK6 MAPK8 MAPK8IP2 MAPRE2 MARCHF1 MCF2 MCF2L MLLT11 MMP24 MTUS2 MYO5A MYT1 NAP1L5 NAPB NCAM1 NCAN NCDN NEDD4L NFASC NHLH2 NKAIN1 NKAIN2 NLGN4X NMNAT2 NNAT NOL4 NOVA1 NREP NRN1 NRSN1 NRXN1 NSG1 NSG2 NXPH4 OCIAD2 OPN3 OSBPL6 PAFAH1B3 PAK3 PAK5 PAPPA PBX3 PCDH9 PCDHA7 PCDHGC3 PCSK2 PDE11A PDE4DIP PEX5L PGM2L1 PHACTR3 PHF21B PHYHIPL PITX2 PLEKHA6 PLPPR2 PLPPR4 PLXNA3 POU2F2 POU3F1 POU4F1 PPFIA2 PPP3R1 PRICKLE2 PRKAR2B PRSS12 PTPN5 PTPRO RAB3A RAB3C RAB3IP RAB9B RALYL RAPGEF5 RBFOX1 RBFOX2 RBM18 RELN RIMS4 RND3 RNF112 RNF182 ROBO2 ROBO3 RSBN1 RTN1 RUNDC3B RUNX1T1 SAMD14 SAMD5 SBK1 SCARA5 SCG3 SCN3A SCRT2 SEMA3C SEPTIN3 SEZ6L2 SH3BP5 SHANK2 SHISA6 SLC16A14 SLC17A6 SLC1A2 SLC22A15 SLC37A1 SLC38A1 SLC6A15 SLC8A2 SMAP2 SMIM18 SMPD3 SNAP25 SNAP91 SNCG SORCS3 SOX11 SOX4 SRCIN1 SRRM4 SSBP3 ST6GAL2 ST8SIA3 STMN1 STMN2 STMN4 STXBP1 SV2A SYBU SYP SYT13 SYT7 TAFA2 TAGLN3 TBC1D2B TENM2 TERF2IP TES THSD7A TLCD3B TMEM121B TMEM132B TMEM169 TMEM185B TMEM196 TMEM35A TRHDE TRIM36 TSC1 TUBB2B TUBB3 UBE2QL1 UCHL1 UNC79 USP49 VASH2 YWHAG ZBED4 ZBTB6 ZFHX3 ZFHX4 ZNF124 ZNF354A ZNF497 ZNF697 ZNF91 ZSCAN9

Column: NIHMS1734801-supplement-1734801_Supp_table.xlsx-5C-SERT
Caption: at WiCell confirmed normal karyotype of all donor lines. Donor meta-data are included in **Supplementary Table 1A**
Genes (441): ABHD17A ABLIM1 ABR ACOT7 ACSL6 ACTL6B ADAM22 ADCY1 ADGRB1 AFF2 AK5 AKAP7 AKR1C1 AKR1C2 ANK2 ANKRD44 ANO8 AP3B2 APBA1 APLP1 ARFGEF3 ARRB1 ASB2 ASXL3 ATCAY ATL1 ATP1A3 ATP2B2 ATP6V1A B9D1 BAALC BASP1 BEX1 BEX2 BEX5 BOP1 BRINP1 BRINP3 BTBD1 BTBD6 C22orf42 CA1 CACNA1A CACNA1B CACNA1C CACNA1E CACNA1G CACNG8 CADM1 CALB1 CAMK2B CAMK2N2 CASZ1 CBLN2 CCDC184 CCDC85A CCSER1 CD2 CD47 CDH13 CDH8 CDK5R1 CDKL2 CDKN2D CDRT4 CELF3 CELF4 CELF5 CELF6 CEP126 CFAP276 CGREF1 CHCHD1 CHD5 CHGA CHGB CHODL CHRNA4 CHST1 CLCN4 CLVS1 CNGB1 CNIH2 CNTN1 CNTN4 CNTNAP4 COL5A2 COMTD1 CPEB3 CPNE4 CPNE5 CPNE7 CREG2 CRMP1 CRTAC1 CSRNP3 CTHRC1 CTXN2 CYP4X1 DACT3 DCX DDC DIRAS2 DMTN DNAJC12 DNAJC5 DNAJC6 DNM3 DOK6 DPF1 DPYSL3 DYNC1I1 EEF1A2 EID2B ELAVL2 EMID1 ENO2 EPB41L1 ERC1 ERC2 FAR2 FBLL1 FBXL16 FEV FGF13 FGF14 FKBP1B FNDC10 FNDC9 FRMPD4 FRY FSD1 GABBR2 GABRB1 GABRB2 GABRG1 GABRG2 GAP43 GARNL3 GATA2 GATA3 GCH1 GCHFR GDAP1L1 GFOD1 GLRA2 GLT8D2 GNAL GNAO1 GNG2 GNG3 GOLGA7B GOT1 GPC3 GPM6A GPR12 GPR149 GPR176 GPR26 GPRASP1 GREM2 GRIA1 GRIA2 GRIA4 GRIK2 GRIN3A GRIP2 GRM5 GRM7 GRM8 HBA1 HPCAL4 HS3ST4 HS6ST3 HSPA12A ICA1 IL27RA INA JAKMIP1 JPH3 JPH4 KANK4 KCNC1 KCNIP4 KCNK3 KCNQ3 KCTD2 KIF5C KIFC2 KIRREL3 KIT KLC1 KLHL29 KLHL32 KRT17 KSR2 L1CAM LGI1 LHFPL3 LHFPL4 LINGO1 LMTK1 LMTK3 LMX1B LONRF2 LPCAT4 LPIN2 LRATD1 LRFN5 LRP1B LY6H MAOA MAP1B MAP1LC3A MAP2K4 MAP7D2 MAPK8IP2 MAPRE2 MAPRE3 MARCHF1 MAST1 MCF2 MCF2L MEST MFSD6 MGAT4C MLLT11 MMP24 MTURN MTUS2 MYCBP2 MYO5A NALCN NALF1 NAP1L3 NAP1L5 NAPB NCAM1 NCDN NCOA7 NDFIP1 NDRG4 NEGR1 NELL1 NFASC NKAIN2 NOL4 NPTXR NRXN1 NRXN2 NSG1 NSG2 OLFM3 OPCML OPN5 OPTN PAQR8 PCDH11X PCDH19 PCDH7 PCDH9 PCDHA7 PCSK1N PDE11A PDZD7 PEG3 PFKP PGM2L1 PHACTR3 PI4KA PIGZ PITPNC1 PITRM1 PKIA PLCB1 PLCH2 PLCXD3 PLPPR2 PLPPR3 PLPPR4 PLPPR5 PLXNC1 PNCK PNMA2 PNMA8B POU2F2 PPFIA2 PPFIA4 PPM1H PPP2R2B PRKACB PRKAR1B PRKAR2B PRKCB PRKCZ PRRT2 PRRT4 PSD PSD2 PTPRM PTPRR QDPR RAB15 RAB24 RAB3B RAB9B RALGDS RALYL RASA4 RASGRP2 RBFOX1 RBFOX2 RBFOX3 RBMS3 REEP1 RETREG1 RGS17 RIMBP2 RIMS1 RIMS2 RIMS4 RIPOR2 RNF112 RNF175 ROBO2 RTN1 RUFY3 RUNDC3B SAMD14 SBK1 SCG2 SCG5 SCN2A SCN3A SCN3B SCN7A SCN9A SEMA3C SEPTIN6 SERINC1 SERPINI1 SEZ6 SEZ6L2 SH3BP5 SH3GL3 SH3KBP1 SHANK3 SLC12A5 SLC18A2 SLC22A17 SLC24A3 SLC35F3 SLC37A1 SLC4A1 SLC4A3 SLC4A8 SLC6A1 SLC6A15 SLC6A4 SLC7A14 SLC8A2 SLC9A6 SLITRK1 SLITRK4 SMARCD3 SMIM17 SMIM18 SMPD3 SNAP25 SNAP91 SNCA SNCG SNX1 SORCS3 SOX1 SOX14 SPINT2 SPOCK1 SPOCK2 SPOCK3 SRRM4 SSTR2 ST8SIA3 STMN2 STMN4 STXBP1 SVOP SYBU SYN2 SYNGR3 SYP SYT1 SYT13 SYTL2 TAC1 TAFA1 TAFA2 TAFA5 TARBP1 TENM2 THRA THSD7B TMEM121B TMEM14A TMEM151A TMEM169 TMEM178B TMEM35A TMEM59L TMOD2 TNS1 TPH2 TPPP TRIM46 TRIM67 TRPV2 TSHZ2 TSPAN7 TTC9B TUBB2A TUBB3 TUBB4A UBE2E2 UCHL1 UNC79 USP27X VAT1L VGF VSNL1 VSTM2A XKR6 XPR1 YPEL2 YWHAG YWHAH ZC2HC1A ZCCHC12 ZFHX2 ZFHX3 ZNF32 ZNF385D

Column: NIHMS1734801-supplement-1734801_Supp_table.xlsx-10B-iDAN
Caption: at WiCell confirmed normal karyotype of all donor lines. Donor meta-data are included in **Supplementary Table 1A**
Genes (311): A3GALT2 ABCD2 ABHD2 ABR ACE ACSL6 ACVR2A ADAP1 ADCY7 ADGRB1 ADRA2A AFF3 AKR1C2 ANK2 ANKUB1 AP1S1 AQP1 ARFGEF2 ARHGAP24 ARHGDIB ARL14 ATPAF2 B3GNT4 BCL2L15 BEGAIN BHLHE40 BICD1 BICDL1 BLTP1 BMPR2 BORCS7 BTBD10 C10orf53 C6orf89 CABP1 CACNA1C CACNB2 CACNG3 CACNG4 CADPS CALHM1 CAMK1G CAMK2B CAMTA2 CAPN2 CCDC170 CDH6 CDKN2C CELF6 CEP85L CERS1 CFAP70 CFH CKMT1A CLU CLVS2 CORO2B CPEB2 CRHR1 CSRNP3 CTIF CTNNA2 CUX2 CYP17A1 CYP19A1 CYP51A1 CYTH3 DCC DGKI DIP2C DLG2 DLG4 DLGAP2 DLK1 DNAH6 DNAJB9 DOK5 DOK6 DOP1A DRC3 DSG4 DST DUSP1 DUSP4 DYNC1H1 EBF3 EGR3 EIF5A2 EML5 ENDOV FAHD1 FAM107A FAM13C FAM161B FAM171A2 FAM171B FAM216B FAM219A FAM222A FBXL16 FBXL17 FEZ1 FGF18 FOSL2 FRRS1L GALNTL5 GAREM2 GBA1 GBA3 GDF9 GNG10 GNG12 GPR26 GPR4 GRK5 HAGH HAGHL HBZ HCN1 HEATR4 HECTD4 HES1 HEYL HIC1 HPCAL4 HSD11B1L HSPA12A HSPA1B HSPBP1 ICA1L IFNAR1 IGFBP7 IL12RB1 INSYN2B IQSEC1 IRX5 ITGA11 ITGAV JPH4 JUND KAZN KCNA3 KCNIP4 KLC1 KLC2 KLHDC8A LILRB2 LINC02210-CRHR1 LINGO2 LMBRD1 LMF1 LNPEP LRRC46 LYNX1 LYST MAFF MAGI2 MAGI3 MAP3K7CL MAP6D1 MAPK11 MAPK8IP1 MAPT MARCHF6 MAST3 MBNL2 MBP MC4R MCHR1 MCRIP2 MEIG1 MGST3 MICAL3 MICOS13 MON1A MORN2 MRC2 MSANTD1 MYDGF MYL3 MYO16 NANOS3 NBEAL1 NCAM1 NEFH NEURL1 NKAIN4 NKIRAS1 NME9 NMRK1 NR4A3 NRG2 NRXN1 NRXN2 NRXN3 NSF NTM NUCB2 NUDCD3 NUPR1 NXPE3 NXPH4 NYAP2 PACRG PACS1 PAK5 PCDH17 PCNX2 PCSK2 PHC2 PIGT PIK3CA PITPNM3 PLB1 PLD1 PLEKHD1 PLEKHM1 PLXNA2 PMFBP1 PNMA2 PPP1R13B PPP1R1C PPP2R2B PPP6R1 PRR29 PTPRM RAB40B RAPH1 REV3L RGS7BP RHBDL1 RIMBP2 RMC1 RNF182 RSPH4A RTN4RL1 RUFY2 RUNDC3A RUNX1T1 RWDD2A SEMA3D SEPTIN3 SFMBT2 SFT2D2 SGCD SGIP1 SGSM2 SH2B3 SH3BP5 SHANK3 SHC3 SLC1A4 SLC22A15 SLC25A25 SLC25A51 SLC2A6 SNAI2 SNPH SNX29 SNX32 SORCS3 SPATA2L SPATA31G1 SPATA6L SPATA7 SPHKAP SPIRE2 SREBF2 STH STMN4 SUCNR1 SYBU SYNGR1 TAC1 TBC1D19 TCAF2 TCF25 TDO2 TENM2 TET2 THRA TIGIT TLR10 TMED3 TMEM170B TMEM196 TMEM248 TMEM45B TMX4 TOM1L2 TRH TRIM46 TSPAN2 TUB TUBB3 TULP4 TVP23A UBASH3B UNC5A VWA5B2 WASHC3 WBP1L WDR38 WNT3 WNT4 WSCD2 XCR1 ZC2HC1C ZMYND11 ZNF536 ZNF704

Column: NIHMS1734801-supplement-1734801_Supp_table.xlsx-10B-iGAN
Caption: at WiCell confirmed normal karyotype of all donor lines. Donor meta-data are included in **Supplementary Table 1A**
Genes (259): A3GALT2 ABCD2 ABHD2 ACE ACSF3 ACSL6 ADCY7 ADGRB1 AFF3 AKR1C2 ANK2 ARFGEF2 AZU1 B3GNT4 BCL2L15 BEGAIN BEND6 BICDL1 BTBD3 C6orf89 CACNA1C CACNA1G CACNB2 CACNG3 CACNG4 CALHM1 CALHM2 CALHM4 CAMK1G CAMK2B CAMTA2 CAPSL CDC25B CDH12 CELF6 CERS1 CFAP70 CHRNE CLDN7 CLN3 CLVS2 CNTN4 COQ10A COQ6 CORO2B CRHR1 CSRNP3 CTIF CYP2D6 CYTH3 DCC DEPDC4 DGKI DGLUCY DIP2C DLGAP2 DNAH6 DNAJB9 DOCK10 DPF1 DPH1 DUSP4 EBF3 EGFL8 EML5 ENDOV EPHA3 EPSTI1 ERO1B ESR2 EXD2 FAM13C FAM161B FAM171A2 FAM171B FAM222A FAM240C FBXL16 FMNL1 FOSL2 FOXP2 FOXP4 FRRS1L GABRA1 GADD45G GBA1 GDF9 GJD2 GPR148 GPR26 H1-0 HDAC9 HECTD4 HGFAC HIC1 HOXA5 HPCAL4 HSD11B1L HSD17B14 HSPA12A HSPA1B ICA1L IFNAR1 IHH IQSEC1 KAZN KCNA3 KCNH6 KCNK16 KCNQ1 KHDC1L KIF5B KLC3 LGALS4 LHX3 LINC02210-CRHR1 LINGO2 LRRTM3 LRRTM4 LST1 LYST MAGI2 MAP6D1 MAPK11 MAPT MARCHF6 MBP MC1R MC4R MEIG1 MICAL3 MON1A MORN5 MSANTD1 MSTN MUC19 MYCBPAP MYL3 MYO15A MYO1A NANOS3 NCAM1 NDST2 NEFH NEURL1 NKAIN4 NKIRAS1 NME9 NOTUM NOXRED1 NR1D2 NR4A3 NRG2 NRXN1 NRXN2 NRXN3 NXPH4 NYAP2 OCM OGDHL OGFOD2 OLFM4 OTOP2 PACRG PAK5 PDIA2 PER3 PHACTR3 PITPNM3 PIWIL4 PLA2G4D PLAGL1 PLEKHD1 PLXNA1 PLXNA2 PNMA2 PPM1L PPP1R13B PRIMA1 PRODH2 PRR29 PRSS8 PSD3 PTCH1 PTCHD4 PTPRM REV3L RFNG RGS11 RHBDL1 RIMBP2 RTN4RL1 RUNDC3A SAMSN1 SAXO5 SDCCAG8 SEPTIN3 SERPINI1 SGIP1 SGSM2 SHANK3 SHB SHC3 SIRT5 SLC1A4 SLC22A15 SLC5A9 SMARCA2 SNPH SNX32 SORCS3 SPHKAP SPIRE2 SPNS1 SPPL2C STH STMN4 STX3 SUCNR1 SYBU SYNGR1 SYNPR TAC3 TENM2 THRA TIGIT TLR10 TMEM116 TMEM196 TMEM45B TMEM86B TMX4 TNXB TOM1L2 TRAPPC3L TRH TRHDE TRIM46 TRMT10B TUB TUBB3 TVP23A UGT3A1 UQCRHL VAX1 VPS41 VWA5B2 WBP2NL WHR1 WNT7A WSCD2 YJEFN3 ZBTB17 ZC2HC1C ZNF276 ZNF396 ZNF467 ZNF536 ZNF688

Column: NIHMS1734801-supplement-1734801_Supp_table.xlsx-10B-iGLUT
Caption: at WiCell confirmed normal karyotype of all donor lines. Donor meta-data are included in **Supplementary Table 1A**
Genes (340): A3GALT2 ABCD2 ABHD2 ACSL6 ACVR2A ADAM32 ADAP1 ADCY7 ADGRB3 ADPRM ADRA2A AFF3 AGBL4 AGPS AKAP9 AKR1C2 AKT3 ALDH2 ANK2 ARB2A ARID1B ARIH1 ARL17B ATAD1 ATAD2B ATPAF2 B3GNT4 BACH1 BCL2L15 BEAN1 BEND6 BICD1 BLTP1 BMPR2 BNIP3L BORCS7 BRWD1 BTBD10 BTLA C10orf53 C19orf67 C1orf21 C1orf52 C22orf39 C6orf89 CACNA1C CACNG4 CADM2 CADPS CALHM5 CAMK2B CARF CAVIN4 CD163L1 CDH6 CDK19 CDKL1 CEP170 CEP85L CEP97 CFAP61 CHD3 CLEC3B CLVS2 CNTLN COA8 CORO2B CPEB2 CSRNP3 CTIF CTNNA2 CTNNA3 CTTNBP2NL CUX2 CYP19A1 CYP27C1 DCAF5 DCC DCUN1D4 DGKI DIP2C DLG2 DLG4 DNAH6 DNAJB9 DNAJC9 DOK5 DOK6 DOP1A DPF1 DPYSL2 DST DUSP1 DYNC1H1 DYNLL2 EBF3 ENDOV EPHA3 EPHA6 ERCC8 ERP44 ESR2 ESS2 EXD2 EXOSC6 FAF1 FAHD1 FAM13C FAM161B FAM171B FAM181B FAM219A FAM220A FAM76B FBXL16 FBXL17 FBXL20 FERRY3 FEZ1 FGF18 FRRS1L GDAP2 GGNBP2 GOLGA1 GPHN GRIN3A GRK3 GRK5 H1-0 HAND1 HCN1 HDAC4 HECTD4 HINFP HOXA5 HSD11B1L HSPA12A ICA1L IFNAR1 INSYN2B KAZN KCNIP4 KDM4B KIAA0232 KIF2A KLC1 KLC2 KLHDC8A KPNA4 KPNA5 LARGE1 LHX9 LINGO2 LMBRD1 LNPEP LRRTM3 LYST MAFF MAGI3 MAP3K7CL MAPK11 MAPT MARCHF6 MBD5 MBNL2 MEX3B MICAL3 MORN5 MSTN MYO16 NANOS3 NBEAL1 NCAM1 NCAPG NDUFS1 NEURL1 NF1 NFE2L1 NFIA NKAIN4 NME9 NOTUM NR4A3 NRBF2 NREP NRG2 NRXN1 NRXN2 NSF NT5C2 NTM NUDCD3 NXPE3 NXPH4 NYAP2 OR10C1 OR5A1 ORC4 PACRG PAK5 PAX2 PCDH17 PCDH7 PCNX2 PCSK2 PGBD1 PHC2 PIK3CA PLEKHD1 PLXNA2 PMFBP1 PMS2 PNMA2 POU4F2 PPEF2 PPM1L PPP1R13B PPP1R1C PRLHR PRPF18 PSD3 PTBP2 PTGR1 PTPN22 PTPRR RAB10 RAB40B RAPGEF6 RAPH1 RBKS REV3L RGS7BP RMND5A RNASEH1 RNF180 RNF5 RPS6KA5 RPS6KC1 RRN3 RSU1 RTN4RL1 RUFY2 RUNDC3A RUNX1T1 RWDD1 RWDD2A SBNO1 SCAI SDCCAG8 SDK1 SEC63 SEMA3D SENP7 SEPTIN3 SEPTIN7 SERGEF SERPINI1 SFMBT2 SGCB SGCD SGF29 SGIP1 SH3BP5 SHTN1 SIX1 SLAIN2 SLC17A2 SLC1A4 SLC22A15 SLC25A51 SLC35A1 SLC6A13 SMARCA2 SMARCAD1 SMDT1 SNPH SOX5 SPATA7 SPHKAP SPTA1 SSBP3 SSH1 STH STMN4 STX18 SUCNR1 SUPT7L SYBU TAC1 TAC4 TBC1D19 TDO2 TENM2 TET2 TGFBR1 THAP3 THRA TMEM116 TMEM170B TMEM18 TMX4 TNIK TNRC6B TOM1L2 TOX3 TPH1 TRAPPC3L TSG101 TSPAN2 TTC21B TULP4 TVP23A TXNDC16 UBASH3B VAPB VIPAS39 VPS41 VWA5B2 WASHC3 WDR5B WNT3 ZBED3 ZBTB1 ZBTB11 ZC2HC1C ZFAND2A ZKSCAN8 ZMYND11 ZNF251 ZNF37A ZNF420 ZNF451 ZNF467 ZNF490 ZNF536 ZNF568 ZNF704 ZNF91 ZSCAN12 ZSCAN9

Column: NIHMS1734801-supplement-1734801_Supp_table.xlsx-10C-iDAN
Caption: at WiCell confirmed normal karyotype of all donor lines. Donor meta-data are included in **Supplementary Table 1A**
Genes (1128): ABCA3 ABCA5 ABCB9 ABCC8 ABCD2 ABHD2 ABI3BP ABLIM2 ABTB2 ACAP3 ACE ACHE ACKR1 ACOT8 ACTL6B ACYP2 ADAM11 ADAM22 ADAM23 ADAM7 ADAMTS5 ADAP1 ADCY6 ADCY9 ADGRL1 ADGRL3 ADIPOR2 AFF3 AGAP1 AGAP3 AGPAT3 AGPAT4 AGRP AK1 AKAP11 AKAP6 AKNAD1 ALCAM ALK ALOXE3 AMFR AMPD2 ANK1 ANK2 ANK3 ANKH ANKIB1 ANKRD23 ANKRD39 ANKRD42 ANKRD44 ANO4 AP3B2 AP3D1 APBA1 APC2 APP AQP10 AQP5 ARFGEF2 ARHGAP20 ARHGAP21 ARHGAP44 ARHGDIA ARHGEF17 ARHGEF3 ARK2C ARL10 ARL3 ARNT2 ASB15 ASCC2 ASCL1 ASIC1 ASIC2 ASIC4 ASPDH ASPHD1 ASPNAT ASXL3 ATOSA ATOSB ATP1B1 ATP2B1 ATP2B2 ATP6V0A1 ATP6V0B ATP6V0D1 ATP6V0E2 ATP6V1G2 ATP8A1 ATP8B4 ATPAF2 ATXN1 AZIN2 B3GNT4 BACH2 BAD BASP1 BBS5 BCL2 BDNF BEGAIN BICD1 BIN1 BMPR2 BORCS7 BRSK2 BSN BTN2A1 BTRC C10orf67 C11orf87 C12orf42 C12orf76 C15orf61 C1QTNF1 C1orf216 C2orf66 C2orf80 C8orf34 C8orf48 CABP1 CACNA1C CACNA1D CACNA1I CACNA2D1 CACNB1 CACNB2 CACNB3 CACNB4 CACNG3 CADM3 CADPS CALB2 CALHM1 CAMK1G CAMSAP2 CAMTA1 CAPN2 CBARP CBLB CBX4 CBX6 CCDC54 CCDC62 CCDC68 CCDC85A CCDC85B CCDC92 CCM2 CCND3 CCNDBP1 CCP110 CCSER1 CD14 CD3D CD47 CDH10 CDH11 CDH13 CDH18 CDH19 CDHR1 CDK5R1 CDKN2A CDKN2B CDS2 CELF3 CELF6 CERS5 CERS6 CES5A CFAP119 CFAP184 CFAP57 CFAP70 CFH CGREF1 CHCHD6 CHD9 CHID1 CHRM2 CHRM4 CHRNA3 CHRNB2 CHRNB4 CHST1 CISD2 CKMT1A CKMT1B CLASP2 CLCN3 CLIC1 CLIP1 CLPTM1 CLSTN3 CLU CLVS1 CMIP CNIH3 CNIH4 CNST CNTFR CNTN2 CNTNAP2 CNTNAP5 COL19A1 COL6A6 COL8A1 CORO1A COXFA4L2 CPB1 CPEB1 CPLX1 CPNE7 CPNE9 CPQ CRACD CRAT CREB5 CREM CRHR1 CSDC2 CSGALNACT1 CSMD3 CSNK1D CSNK1G1 CST2 CSTPP1 CTIF CTNNA2 CTNND2 CTSS CTXN1 CXCR5 CXXC4 CXXC5 CYB5D2 CYFIP2 CYLD CYP17A1 CYP19A1 CYP51A1 CYSTM1 CYTH3 DAAM1 DAB2IP DACH1 DAGLA DCC DCHS1 DCTN3 DENND2A DENND3 DENND4A DENND6B DGKI DIP2B DIP2C DIPK1A DIRAS1 DISC1 DISP2 DISP3 DLG2 DLG4 DLGAP2 DLGAP3 DLK2 DLX1 DLX2 DMWD DMXL2 DNAAF9 DNAH10 DNAH7 DNAJB9 DND1 DNER DNM1 DNM3 DOP1A DOP1B DPF3 DPP10 DPYD DPYSL5 DRC2 DRC3 DRC5 DRD2 DSCAM DSCAML1 DST DSTYK DTNA DUSP18 DUSP26 DUSP8 EBF4 ECM1 EDEM3 EDIL3 EEF1A2 EEFSEC EFCAB6 EFNB3 EFR3B EIF5A2 ELAVL2 ELP1 EMC10 EML5 EML6 ENKUR ENOX1 ENPP4 ENTPD6 EPB41L3 EPHA10 EPHA5 EPHX4 ERC2 ERGIC1 ESRRG EVI5L EXOC1 EYS FABP3 FABP6 FAHD1 FAM120B FAM135B FAM168A FAM171A2 FAM177A1 FAM184A FAM20C FAM216A FAM222A FAM228A FAM43B FANK1 FARP1 FBLN5 FBXL17 FBXL18 FBXL2 FBXO31 FBXO34 FBXO41 FER FEZ1 FGF9 FKBP9 FLACC1 FLOT1 FMN2 FNDC3A FNIP2 FOSL2 FOXO6 FREM3 FRMD4B FRMD5 FRRS1L FSCN2 FSTL4 FUT9 GABARAPL2 GABBR2 GABRG2 GALNT10 GALNT13 GALNT2 GALNT8 GAMT GAP43 GAPT GCH1 GCNT4 GET1 GFOD1 GFOD2 GFRA3 GGT7 GIT2 GLIS3 GMPR GNAL GNAO1 GNB2 GNG3 GOLGA3 GPATCH2L GPC1 GPC2 GPC5 GPD1L GPLD1 GPNMB GPR135 GPR137 GPR137C GPR155 GPR158 GPR162 GPR26 GPR35 GPR45 GPR61 GPS2 GRIA2 GRID1 GRIK2 GRK4 GRM7 GSDME GSG1L GYPC HABP4 HAPLN4 HARS1 HCFC2 HCN1 HCN3 HECW2 HEYL HIC1 HID1 HLF HMOX2 HORMAD1 HPCAL4 HRAS HRH4 HS3ST5 HS6ST3 HSD11B1L HSPA12A HSPA1B HTR5A HUNK HYAL3 HYDIN ICA1L IER5L IFIT5 IFNAR1 IFT57 IGSF8 IL11 IL1R1 IL25 IL31RA IL7R ILDR2 INA INAFM1 INPP1 INPP4B INSIG2 INSYN1 INSYN2B IPCEF1 IPO13 IQSEC3 IRF5 ITFG1 ITGA9 ITGBL1 ITIH3 ITSN2 JAG2 JAK1 JAKMIP1 JHY JKAMP JMJD6 JOSD2 JPH3 JSRP1 KALRN KAZN KCNB1 KCNC2 KCND3 KCNH3 KCNH7 KCNIP2 KCNIP4 KCNJ1 KCNJ9 KCNK3 KCNK9 KCNMA1 KCNQ3 KCNQ5 KCNS1 KCTD13 KCTD21 KHK KIAA0319 KIAA0513 KIAA0825 KIAA1549 KIF17 KIF1B KIF21A KIF21B KIF5A KIFAP3 KIRREL3 KLC1 KLC2 KLF7 KLHDC8B KLHL18 KLHL2 KLHL41 KSR2 L3MBTL4 LAPTM5 LCAT LDLRAD4 LEF1 LETM2 LGALS3 LGALS3BP LGSN LIG4 LIMK1 LIN7B LINC02210-CRHR1 LINGO2 LINGO3 LMBRD1 LMF2 LNPEP LNPK LPCAT4 LRCH1 LRFN2 LRFN5 LRIT2 LRP1B LRRC24 LRRC46 LRRC4B LRRC7 LRRC73 LRRC75A LRRN2 LRSAM1 LSS LY6H LZTS1 MACROD2 MADD MAFF MAGI2 MAMDC2 MAN1A1 MANEAL MAP1A MAP1LC3A MAP2 MAP3K12 MAP3K19 MAP3K7CL MAP3K9 MAP6 MAP7D1 MAP9 MAPK10 MAPK11 MAPK3 MAPK8IP1 MAPK8IP2 MAPRE3 MAPT MARCHF1 MARCHF3 MARCHF4 MARK1 MAST1 MAST4 MBLAC2 MBNL1 MBOAT2 MCF2L2 MCHR1 MCRIP1 MCTP1 MDGA2 MDK ME1 MED15 MEF2D MEGF11 MEIS1 MEP1B MFAP3L MFSD6 MGAT3 MGAT4B MGST3 MIB2 MICAL2 MINAR1 MKX MLLT11 MLN MON1A MOSMO MPP2 MPPED1 MPPED2 MSANTD1 MSR1 MTMR3 MTMR4 MTMR7 MVB12B MVD MXD1 MXRA7 MYH15 MYH7 MYO16 MYO18A MYO5A MYRIP MYT1L NACAD NALCN NALF1 NAT16 NAV3 NBEAL1 NCALD NCAM1 NCAN NCDN NCKAP5 NCS1 NDFIP1 NDRG4 NEB NEBL NEFH NELL1 NEURL1 NFAM1 NFASC NGB NGEF NGF NISCH NKAIN2 NMB NMNAT2 NOL4 NOVA2 NPAS2 NPHP1 NPTX1 NPTXR NR4A2 NRBP2 NRCAM NRG2 NRG3 NRP1 NRSN1 NRXN1 NRXN2 NRXN3 NSD3 NSF NSG1 NT5DC3 NTM NTN5 NTRK3 NUCB2 NUDCD3 NUTF2 NWD2 NXPH4 NYAP1 NYAP2 OLFM2 ORAI2 OSBP2 OSBPL7 OSMR P2RX3 P2RX5 P4HA2 P4HA3 P4HTM PACS1 PACS2 PACSIN2 PAFAH1B1 PAG1 PALM PARD6A PARP14 PBX3 PCBP3 PCDH17 PCDH8 PCDH9 PCDHA12 PCDHA7 PCDHAC1 PCDHAC2 PCDHB10 PCDHB14 PCDHB2 PCDHB6 PCDHB9 PCLO PCMT1 PCSK1 PCSK2 PCSK6 PDE1B PDE2A PDE4D PDPN PDZD7 PEA15 PEAK3 PEG10 PEX16 PFKFB3 PGAP1 PGM2L1 PHC3 PHF24 PHLDA1 PI4KA PID1 PIGZ PIP4K2B PIP4P2 PIP5K1B PIRT PITPNC1 PITPNM2 PJA2 PKD1L1 PKNOX2 PLA2G15 PLA2G1B PLAAT2 PLB1 PLCL1 PLCXD3 PLEKHA6 PLEKHB2 PLEKHD1 PLEKHG5 PLEKHM1 PLXNA2 PLXNA4 PMM1 PNMT PNPLA8 PPARGC1A PPFIA3 PPFIA4 PPM1E PPP1R11 PPP1R13B PPP1R16B PPP1R1A PPP1R1C PPP1R21 PPP2R2B PPP2R2C PPP2R5B PPP3CB PPP3CC PRCD PRICKLE2 PRKAG2 PRKAR1A PRKAR2B PRKCB PRKCD PRKCE PRKD1 PROX1 PRSS23 PSD PTCH2 PTGDS PTGER3 PTN PTP4A1 PTPRD PTPRH PTPRN PTPRN2 PTPRO PTPRU QPCT RAB27B RAB2A RAB3C RAB40B RAB6A RABEP1 RAI1 RALGPS1 RAP1GAP2 RAPGEF4 RASGRF1 REEP1 REEP2 RELL2 RELT RERG RETREG2 REV3L RFTN1 RGMB RGS17 RGS8 RGS9BP RHBDD2 RHOQ RIIAD1 RIMBP2 RIMKLA RIMS1 RIMS3 RIPOR1 RNASE1 RNF157 ROBO2 ROPN1B RPS6KL1 RRAD RSPH10B RSPH9 RSPO3 RTN1 RTN3 RTN4 RTN4RL1 RTN4RL2 RUBCN RUNDC3B RUSC2 RWDD2A RYR3 S100B SACS SAMD15 SAMD3 SCAPER SCFD2 SCGN SCN1A SCN2A SCN3A SCN7A SCN8A SCN9A SDC3 SDK2 SEC11C SEC14L6 SEC61A2 SEC62 SEMA3D SEMA4G SEMA6D SEPTIN3 SEPTIN4 SERPINE1 SETD7 SEZ6L SEZ6L2 SGCD SGSM1 SGSM2 SH2D3C SHANK1 SHANK3 SHISA6 SHISA8 SIDT2 SIGMAR1 SIK3 SIPA1L2 SIRT2 SKAP1 SKOR1 SLC10A4 SLC12A5 SLC18A3 SLC20A2 SLC22A7 SLC24A3 SLC25A12 SLC25A27 SLC29A4 SLC2A6 SLC35F6 SLC35G2 SLC39A3 SLC39A6 SLC41A3 SLC45A1 SLC4A10 SLC4A8 SLC52A2 SLC5A7 SLC60A1 SLC66A2 SLC68A1 SLC6A17 SLC8A1 SLC8A2 SLC8A3 SLC9A9 SLC9B2 SLC9C2 SLFNL1 SMPD3 SMYD2 SNAP91 SNCA SNORC SNRPN SNX14 SNX17 SNX25 SNX32 SOBP SORBS1 SORCS2 SORCS3 SPATA2L SPATA31G1 SPHK1 SPHKAP SPIRE2 SPNS2 SPOCK1 SPOCK3 SPPL3 SPTBN1 SREBF2 SRPK2 SRRM4 SSBP4 ST7 ST8SIA1 STAC STAG3 STAM2 STAR STH STMN3 STX1A STX7 STXBP1 STYK1 SULT4A1 SUSD4 SYBU SYCE1 SYN2 SYN3 SYNE1 SYNGR1 SYT13 SYT16 SYT2 SYT3 SYT4 SYT5 TACC1 TAFA5 TANGO2 TBC1D10A TBC1D10B TBC1D13 TBC1D14 TBC1D19 TCAIM TCTA TCTN1 TDO2 TENM2 TENM3 TENM4 TET2 TEX264 THAP8 THRA TIMP3 TIPE3 TLCD3B TLCD4 TLN2 TM2D3 TMC2 TMC3 TMCC2 TMEFF2 TMEM108 TMEM117 TMEM14A TMEM156 TMEM17 TMEM170B TMEM175 TMEM178A TMEM178B TMEM179B TMEM200A TMEM268 TMEM50B TMEM62 TMEM63B TMEM8B TMPPE TNFRSF11B TNR TOLLIP TOM1L2 TP53INP2 TPPP3 TRAF3 TRAF6 TRH TRIM40 TRIM67 TRIM9 TRPM6 TSLIG3C TSNAXIP1 TSPAN2 TSPYL1 TSPYL4 TTBK1 TTC7B TTL TTLL11 TTYH1 TUBB2A TUBB3 TUBG2 TULP4 TXK UBASH3B UBE2E2 UBR3 UBXN11 UGCG UNC5C UNC79 UPK2 UPP1 USP31 USP35 UTS2B VASH1 VAT1 VEGFB VPS16 VPS26B VPS8 VPS9D1 VTI1A VWA3A VWA5A VWA5B1 WBP1L WDFY3 WDR25 WFDC8 WHRN WNT10B WNT3 WNT4 WRNIP1 WSCD2 XKR4 XPO6 XPR1 YAF2 YPEL3 YPEL4 YWHAH ZBTB41 ZC3H11D ZCCHC2 ZDBF2 ZDHHC2 ZER1 ZFHX4 ZFYVE1 ZHX1 ZHX3 ZMYND10 ZNF316 ZNF365 ZNF382 ZNF536 ZNF540 ZNF555 ZNF565 ZNF771 ZNF804A ZNF853 ZP1 ZPLD1 ZZEF1

Column: NIHMS1734801-supplement-1734801_Supp_table.xlsx-10C-iGAN
Caption: at WiCell confirmed normal karyotype of all donor lines. Donor meta-data are included in **Supplementary Table 1A**
Genes (914): ABCA3 ABCA5 ABCB6 ABCB9 ABCC10 ABCC2 ABCC8 ABCD2 ABHD15 ABHD16A ABHD2 ABLIM2 ACACB ACAP3 ACE ACHE ACSF3 ACTL6B ACTR5 ADAM23 ADAMTS13 ADAMTS2 ADCY1 ADCY9 ADGRL1 AFF3 AFG1L AGAP1 AGAP3 AGO4 AGPAT2 AGPAT4 AGRP AK1 AKAP11 AKAP6 ALK ALOXE3 ANGPTL8 ANK1 ANK2 ANKFY1 ANKH ANKRD12 ANKRD23 ANKRD39 ANKRD44 ANKS1B ANKS3 ANKZF1 ANO9 ANXA9 AOAH AP3B2 APBA1 APC2 ARFGEF2 ARHGAP40 ARHGAP44 ARHGEF3 ARID3C ARID5B ARL10 ARMH1 ARMH2 ARTN ASCL1 ASH1L ASIC1 ASIC2 ASIC4 ASPDH ATP10D ATP13A4 ATP1B1 ATP2B2 ATP6V0A1 ATP6V0B ATP6V0D1 ATP6V0E2 ATP6V1G2 ATXN1 AZIN2 B3GALT2 B3GNT4 BACH2 BAHCC1 BARX1 BCL11B BCL2 BCL2L2 BCL7A BDNF BEGAIN BEND6 BHLHE22 BIN1 BMP8A BNIP5 BRINP2 BRSK2 BSN BTN2A1 BTN3A1 C12orf60 C15orf61 C18orf32 C1QTNF1 C1orf116 C2 C2orf80 C3orf62 C3orf70 C4B C4orf33 C9orf43 CA8 CACNA1C CACNA1D CACNA1G CACNA1I CACNA1S CACNA2D2 CACNB2 CACNB3 CACNG3 CALHM1 CALHM2 CAMK1G CAMKV CAMTA1 CAPN3 CARNS1 CASTOR1 CATSPER1 CATSPER2 CBARP CBX4 CBX6 CBX7 CCDC149 CCDC24 CCDC62 CCDC92 CCSER1 CD14 CD274 CD47 CDH12 CDH13 CDH15 CDH23 CDHR1 CDK5R1 CELF2 CELF3 CELF6 CEMP1 CERS3 CERS6 CES5A CFAP210 CFAP57 CFAP70 CFAP74 CGREF1 CHRM4 CHRNA2 CHRNB2 CHST1 CIBAR2 CILP2 CLASP2 CLCN1 CLDN7 CLEC18B CLSTN3 CLVS1 CMIP CNDP1 CNNM4 CNTFR CNTN4 CNTNAP4 CNTNAP5 COL11A2 COL20A1 COL7A1 COL8A2 COXFA4L2 CPNE6 CPNE7 CRACR2A CRB1 CREB3L1 CRHR1 CSMD3 CTIF CTNND2 CUL9 CYB561D2 CYB5D2 CYLD CYP2D6 CYTH3 DAAM1 DACH1 DAGLA DBP DCC DCDC2 DCST1 DEGS2 DENND3 DENND4A DENND4B DENND6B DEPDC4 DGKB DGKI DGLUCY DIP2C DISP2 DISP3 DLGAP2 DLGAP3 DLK2 DLX1 DLX2 DMAP1 DMWD DNAH1 DNAH12 DNAH3 DNAH7 DNAJB9 DNAJC5G DND1 DNER DNM3 DOC2A DPF1 DPH1 DPYD DPYSL5 DRC4 DRICH1 DSCAM DSCAML1 DSTYK DTNA DUSP26 DUSP8 EBF4 ECM1 EEF1A2 EFCAB6 EFNA5 EFNB3 EGFL8 EID2B EML5 EML6 ENDOU ENOX1 ENPP4 EPHA10 EPHA5 EPHB2 ERBB4 ERC2 ESAM EVI5L F7 FABP3 FAM135B FAM168A FAM171A2 FAM178B FAM186B FAM222A FAM228A FAM240C FAM43B FAM47E FBXL2 FBXO10 FBXO31 FBXO41 FBXW10 FER1L5 FGD3 FGF12 FGF9 FLCN FLRT1 FLT3LG FMN1 FMN2 FNIP2 FOSL2 FOXK2 FOXO6 FOXP2 FPR2 FRRS1L FSCN2 FSTL5 FUT2 GABBR2 GABRA1 GABRG2 GAL GAL3ST1 GALNT14 GALNT8 GAP43 GARIN5A GAS7 GBF1 GCKR GDPD3 GFOD1 GGT7 GLS2 GNAO1 GNB1L GNG3 GNRHR GOLGA3 GPBAR1 GPD1 GPLD1 GPM6A GPR135 GPR155 GPR158 GPR162 GPR26 GPR35 GPR45 GPR61 GRAMD1B GRIA2 GRID1 GRID2IP GRIK4 GRK4 GSDMA GSG1L GTF2IRD1 HABP4 HCFC2 HCN3 HDAC9 HEPACAM2 HES7 HIC1 HID1 HIP1R HIVEP2 HLA-DOB HLA-DPA1 HLA-DPB1 HLF HPCAL4 HRC HS3ST1 HSBP1L1 HSD11B1L HSD17B1 HSPA12A HSPA1B HTR5A HYDIN ICA1L ICAM5 IDNK IFNAR1 IFT172 IGFL4 IHO1 IL11RA IL17REL IL2 ILDR2 INA INPP1 INSYN1 IP6K3 IPO13 IQCH IQSEC3 IRF5 ITIH1 ITIH4 IZUMO1 JAG2 JAKMIP1 JMJD6 JPH3 KALRN KAZN KCNB1 KCNC2 KCND3 KCNH3 KCNH6 KCNH7 KCNJ11 KCNJ12 KCNJ4 KCNJ9 KCNK3 KCNMA1 KCNQ5 KCTD13 KCTD19 KCTD21 KDF1 KDM6B KIAA0319 KIAA0513 KIAA1549 KIF17 KIF1B KIF21B KIF5A KIF5B KIFAP3 KIRREL3 KLC4 KLF1 KLHL26 KLHL30 KLHL41 KSR2 LDAF1 LETM2 LGALS4 LHFPL7 LHX3 LIG4 LIN37 LIN7B LINC02210-CRHR1 LINGO2 LINGO3 LMAN1L LNPK LPCAT4 LRFN5 LRP1B LRRC24 LRRC36 LRRC43 LRRC4B LRRC56 LRRC7 LRRC73 LRRTM4 LRSAM1 LRTM2 LST1 LTA LY6H LYSMD4 LZTS1 MACROD2 MADD MAGI2 MAN2A2 MANEAL MAP1A MAP1LC3A MAP2 MAP3K12 MAP3K6 MAP6 MAPK10 MAPK11 MAPK12 MAPK4 MAPK8IP2 MAPRE3 MAPT MARCHF1 MARK1 MAST1 MATN1 MC1R MCF2L2 MDGA2 MEF2C MEF2D MEIS1 MEP1B METTL24 MFSD6 MGAM2 MIB2 MITF MLLT6 MMAB MMP21 MON1A MORN3 MPPED2 MRPS33 MSANTD1 MST1 MST1R MSX1 MTG2 MVB12B MVK MVP MXD1 MYBPC3 MYCBPAP MYH6 MYH7 MYH7B MYL7 MYO15A MYO1A MYO1H MYO5A MYRIP MYT1L NACAD NALCN NAT16 NAV3 NCALD NCAM1 NCAN NCOA6 NCR3LG1 NDRG4 NDUFA13 NECAB1 NEFH NELL1 NENF NEURL1 NFAM1 NFASC NGEF NIPAL3 NKD1 NMBR NOL4 NOS1 NOVA2 NOXRED1 NPAS2 NPC1L1 NPTXR NRBP2 NRCAM NRG2 NRIP1 NRP1 NRSN1 NRXN1 NRXN2 NRXN3 NSD3 NSG1 NTN4 NUTM2B NXPH1 NXPH4 NYAP1 NYAP2 OASL OGFOD2 OR1K1 OSBP2 OSBPL7 P2RX3 P2RX5 P4HTM PACSIN3 PADI1 PADI2 PAG1 PAK6 PAX4 PBX3 PBX4 PCDH15 PCDH8 PCDH9 PCDHA13 PCDHA4 PCDHAC2 PCDHB3 PCDHB4 PCDHB6 PCDHGB7 PCLO PCSK7 PDE1A PDE4B PDE4D PDE6B PDZD7 PEAK3 PHF2 PHF24 PI4KA PIGM PIGZ PIRT PITPNM2 PKD1L1 PLAAT2 PLCH2 PLCL1 PLCXD3 PLEKHA6 PLEKHB1 PLEKHD1 PLEKHG3 PLK2 PLOD2 PLXNA1 PLXNA2 PLXNA4 PNKD PNLDC1 PNPLA1 PPARGC1A PPFIA4 PPIL6 PPIP5K1 PPM1L PPP1R13B PPP1R16B PPP2R2C PPP2R5B PRCD PRICKLE2 PRKCE PRKCH PRPF40B PRSS8 PSD PSD3 PTCH2 PTK2B PTK6 PTPRH PTPRN PTPRN2 PTPRO R3HDM2 RAB11FIP5 RAB27B RAB3C RABEP1 RAC2 RAD52 RAD9B RAI1 RALGPS1 RAP1GAP2 RARB RASGRF1 RASGRP1 RBFOX1 REEP1 REEP2 RELL2 RELT RERGL RETREG2 REV3L RFTN1 RGS6 RGS9BP RHBDD2 RIIAD1 RIMBP2 RIMKLA RIMS3 RING1 RIPOR1 RIPOR2 RNF112 RNF43 ROPN1B RPS6KL1 RRAD RTN1 RTN4RL1 RUNDC3B RUSC2 RWDD2B RXRB SCAPER SCGN SCML4 SCN1A SCN2A SCN3A SCN7A SDC3 SDCCAG8 SEC11C SEC61A2 SEMA3A SEPTIN3 SEPTIN4 SERPINI1 SEZ6L SEZ6L2 SFRP2 SGSM1 SGSM2 SHANK1 SHANK3 SIAH3 SIRT2 SIRT5 SKOR1 SLC10A4 SLC12A5 SLC17A1 SLC17A4 SLC18A3 SLC22A7 SLC24A3 SLC25A12 SLC25A27 SLC29A4 SLC2A2 SLC32A1 SLC35G2 SLC38A3 SLC38A8 SLC45A1 SLC4A1 SLC4A10 SLC4A8 SLC60A1 SLC68A1 SLC6A1 SLC6A17 SLC8A1 SLC8A2 SLC8A3 SLC9A9 SLC9C2 SLFNL1 SMPD3 SNAP91 SNX32 SOBP SORCS3 SOX1 SOX6 SP9 SPATA31H1 SPHKAP SPIRE2 SPNS1 SPNS2 SPOCK1 SPOCK3 SPON1 SPPL2C SRRM4 ST18 ST7 STAB1 STAC2 STAM2 STARD13 STH STRA6 STRC STUM STX1A STXBP1 STYK1 SULT4A1 SUN1 SUSD4 SYBU SYCE1 SYN2 SYN3 SYNGR1 SYNPR SYT13 SYT16 SYT4 SYT5 SZT2 TAC3 TACC1 TAFA5 TCAP TCHP TCTA TCTN1 TDRD6 TEF TENM2 TENM4 TEX14 TEX264 TFAP2E TFF3 TFR2 THRA TIFA TIGD5 TLR9 TM2D3 TM6SF1 TMCC2 TMED6 TMEM108 TMEM117 TMEM132C TMEM132D TMEM150B TMEM175 TMEM178B TMEM240 TMEM62 TMEM63B TMTC1 TNR TNXB TOLLIP TOM1L2 TOPAZ1 TPCN2 TPPP3 TRH TRHDE TRIB2 TRIM47 TRIM67 TRMT9B TRPM5 TSHZ1 TSHZ3 TSLIG3C TSNAXIP1 TTBK1 TTLL11 TUBB3 UBA7 UBR3 UMODL1 UNC5C UNC79 UNCX UPK2 UQCC2 USP35 VAX1 VEGFB VPS16 VPS9D1 VSIG2 VWA3A VWA5A VWA5B1 VWA7 VWC2L WBP2NL WDFY3 WDR25 WDR31 WFDC5 WHR1 WLS WNT10B WNT2B WNT9B WSCD2 XKR4 YJEFN3 YPEL4 ZAR1 ZC3H11D ZEB2 ZFHX3 ZFHX4 ZHX3 ZMYND10 ZNF250 ZNF276 ZNF316 ZNF365 ZNF382 ZNF385B ZNF396 ZNF500 ZNF512B ZNF536 ZNF540 ZNF804A ZNF804B ZNF853 ZNF862 ZZEF1
